Paper: PMC3525216
Gene lists read by software from the paper's tables and supplementary files (Rummagene). Names were converted to human gene symbols, whatever the organism studied; row order is not kept.

Column: 1479-7364-4-6-411.nxml--Gene
Caption: been identified within the human genome, all of which exhibit acyl-CoA thioesterase activity (Table **1**)  List of all human (ACOT) with full gene name, aliases, chromosomal location, isoforms, NCBI RefSeq mRNA accession number, NCBI RefSeq protein accession number and total amino acid number (AA#)ACOT1ACOT2ACOT4ACOT6ACOT7ACOT8ACOT9ACOT11ACOT12ACOT13THEM4THEM5
Genes (12): ACOT1 ACOT11 ACOT12 ACOT13 ACOT2 ACOT4 ACOT6 ACOT7 ACOT8 ACOT9 THEM4 THEM5
